Gene lists read by software from the paper's tables and supplementary files (Rummagene). Names were converted to human gene symbols, whatever the organism studied; row order is not kept.

Genes (5): ACTB, BCL2, BRMS1, BAX, SHOX2
Column: 41598_2025_Article_24051.nxml-Table_1-Gene

Paper: PMC12594977
